Paper: PMC8692905 (part 4 of 5)
Source: Rummagene, which extracts columns of genes from supplementary tables. Genes are given as human symbols even where the study used another organism, and not in the table's order.

Column: thnov12p0910s11.xlsx-SMC1_var-Supplementary_Data_Table_10_Variable_genes_within_clusters
Caption: Supplementary table 10  Click here for additional data file
Genes (1620): GLRX3 GNAQ MT1X CAND1 HMGN1 TMEM14C GAPDH CSE1L KIAA0930 PROCR HOOK3 PDK4 DHX40 MYC EMP3 DCAF13 ASAH1 FZD4 ABCA9 RNF14 UQCR10 TAF1D HMCES DEPP1 LAMTOR1 MARK3 CDC40 DNAJC3 FCGRT PARD3B ATM VCAN S100A8 COBLL1 DNAJC13 NFU1 CCNL1 SCRN1 STIM2 FHL2 DDT ZNF91 MGST2 VMP1 GHITM SFT2D1 RNF114 STEAP1 C1orf198 F13A1 UBTF RPS27 RPL8 SLU7 PFDN1 PLEKHG3 RBM48 MGAT5 HP1BP3 CA5B MT2A KATNA1 PPP1R14A ISG15 VAMP8 GABARAPL2 ATF1 C19orf53 MRPL18 RASSF4 CREBRF RPS28 TP53BP1 ELN COPS6 RPL35 RARRES2 WAPL ZNF532 ZFP36L1 NUP42 MIGA1 UBA1 NXT1 TPRG1L SCOC MRPL34 NCBP3 RPS7 COL21A1 TRIM4 ACBD6 SNRNP40 COTL1 THRB PDE3A HBS1L IL13RA1 COQ10B COIL AKAP13 STAT3 GSN FXR1 SDC2 PHKB MATN2 RCN3 ANO1 PDS5A MYDGF H2AC19 ZC3H11A CWC15 MAFF MED21 CDC42EP3 GEM CAV1 ASPN ZBTB4 SETD3 PLGRKT NENF APPL1 NICOL1 COX7C KDELR2 PIGH CYP4X1 MICOS10 MRPS9 CRLF1 BCAS4 IFITM2 MTHFD2 HCFC2 CYP1B1 QSER1 CCNT2 CPEB4 HAND2 AURKAIP1 COL3A1 EPS15 TFAM SCAP RBM47 DKK3 DNAJB1 DIO2 PLAUR SNX3 KIF1C PPP1R12B IDH1 ERG HMGCL GMDS PPP6C ALG5 ZNF207 BSG RPL4 WRN OGN RPL19 KHSRP TGM2 VAMP3 SSBP1 BTG2 TXNL1 TRAPPC3 CWF19L2 P2RX4 EZR GOLGA4 CD69 CTSD FRMD4A MTUS1 IER2 TUBB SPTBN1 PER3 CTDSP2 APOL1 COL4A2 COA3 ANKRD35 FAM13A PHF20 UBC SLC12A4 SMIM3 ARHGEF6 TSPAN8 PPP1R15B KMT2E PTK2 PDS5B ERC1 HMGB2 MARCHF7 GMFG SLC30A9 NAPG SPP1 MAX COPS4 SYNE1 HMGN2 GTF3C6 S100A11 NIBAN1 F2R ZMIZ1 TXNIP SGCA CAPZA1 ABHD2 SERPINF1 CLPX TOX4 MAN1A2 IFT81 SESN3 RPS6KB1 STMP1 IFI27 PIGS PKD2 WBP1L BRI3 NET1 CD99 ATXN1 GPX8 CNPY3 HSPB7 NAXE GLUL CXCL3 COMP NMD3 ACTB SPON1 SEMA5A PSMD6 HDAC8 LYAR CISD3 ZRSR2 TWIST1 NACA2 PSMC2 DYRK1A SAMSN1 GRN IBTK KCNK17 SESTD1 RIOK3 DDB2 PHC3 B2M EBF1 SSRP1 SLC66A3 VPS26A MAN1A1 CALM2 RBMX2 CCDC91 DNAJC7 JADE1 MEA1 CRNKL1 FIBIN CTSC TAOK1 CHSY1 XRCC4 DHX8 DHX36 PDCD2 H3-3B MACROH2A1 DNAJB6 MT1M TBX2 DDX46 NPY1R SLC38A1 PMEPA1 NUMB IFT20 CCDC66 DDR2 ASAP1 RHOA SMCHD1 STAU1 FLNC OMD TXN RHOB SF3B3 PPP1R15A CD2 RBFOX2 BEX4 SAMD9 TNRC18 CYB5R1 F3 CCL8 JUNB BRD2 RPL7 RAP2A DPM3 PI16 HSPD1 BIRC3 CPED1 KMT2A SLC20A1 SUSD5 PDIA6 RNH1 HMCN1 GPRASP1 IGFBP4 MAP4 MED1 FTSJ3 HLA-C NUMBL IP6K2 PHLDA2 MED13 NDUFA8 BAZ1B UROS PTGES2 LYST COX7A2L NUDCD1 ACTR1A PFDN2 ARF4 UBE2D2 ZHX3 PDHA1 GAS6 NDUFB4 TSC22D1 SRF ARHGAP21 DIAPH1 MED4 NDUFB6 HBB ZMAT2 SFRP4 SNX5 NDUFA6 SDF2L1 PSMC4 EFHD1 RAD21 LMAN2 COL1A1 SUN1 SPART C12orf75 INSR IRS2 NPHP1 THBD GLRX5 EBNA1BP2 UBB SLC31A1 MIEN1 SPCS3 IFI6 PPP1CC KDELR3 RCAN2 OPTN BNIP2 CCND3 SPAG16 MRPL20 RPS21 VCP MT1E USP16 PRNP IMPDH2 MAF SMARCC2 FBXO32 ZC3H7A SVEP1 STARD7 FCER1G EML4 SAR1B ANK3 DYNLT2B PITRM1 CREB3 NCK1 C7 LMAN1 TNFAIP3 APOD MARF1 TRIP11 PTPN13 GALNT1 C1orf35 PIK3AP1 GPATCH4 ZNF800 SLIT2 ATP2A2 RPL28 LAMA2 NUP62 LSM10 CLN8 ASXL2 KALRN TASOR2 CCL5 RACK1 SERPINB2 PRPF39 ZNF326 LTA4H TANC1 CKAP4 C1QBP HGF PLAT DPYSL3 FIBP TSSC4 SET CCN2 HERPUD1 UBL3 CAV2 KPNA6 EIF2B3 COPB2 C4B MED30 USP34 ID3 PSMD14 TCF4 GADD45A SNRPD1 WDR35 OSGIN2 ROMO1 PTTG1 SENP6 DDX3X JTB CZIB CERK NDUFB9 APOL6 AAMDC CXCL14 MAOB TOB1 BBX EGR1 FERRY3 BACH1 HIGD2A MEGF9 ORMDL3 GUCD1 FTL TNFAIP2 CCDC127 KPNA2 KIFAP3 C6orf89 CUTA NDUFS5 SERPINE1 FRZB MFAP2 KANK1 GJA1 UBE2N MED7 NOP16 TTC1 DST ST13 CIAO2B TMEM167A SMARCE1 CTSB TIMM17A PMPCB HLA-DPB1 FOSL2 SLIT3 FAM168B BROX MRC1 TSPYL2 ERAP2 EIF4G2 SLC25A37 THY1 PFKFB3 COL4A1 ESYT1 REEP5 CD83 IL17RA WIPF3 HLA-B VMO1 RSRC2 HCLS1 JAM3 ECHS1 EEA1 CTTNBP2NL EMC1 INPP5K EEF1A1 RPL22 IFI44 TAGLN CD74 SEL1L SH3BGR KAT6B CEP15 RPL38 HSPB1 SP100 HNRNPH3 CLK3 HNRNPK PPP3CB ANKRD17 ARPC3 CLEC2D SYNPO2 PLA2G5 NRP1 YPEL5 KRT17 CNOT6L NDUFS8 TOR1A UFL1 FGF2 CDC16 CXCL2 RTL8A ARRDC4 PLAAT3 DCTD CKAP5 EMC4 NUB1 FLNA GPAT4 CCDC80 MORF4L2 BKGD SYNE2 LAPTM5 PIP4K2A CD36 KDM5B TMEM245 AGL AR KPNB1 URI1 IGFBP6 HNRNPA1 CPT1A TCERG1 ATP5F1B CCT6A CSKMT EPN2 SPRY1 LPAR1 COL16A1 KRABD5 FTH1 CABCOCO1 TMBIM6 NFIB COLGALT1 LRP10 SRSF11 AIMP1 SULF1 DCTN1 SERINC1 KLF2 ELL2 EIF4A3 FHIP2A CCNG1 BCAP29 DBI RPS3 GLO1 H3-5 PXK DICER1 MRPL16 GPX3 CXCL1 CDH13 EMC2 ATOSA BLOC1S2 BTD EPAS1 PSD3 KIAA0586 DUSP5 ITPR2 MCAM OLR1 CBR1 DPT DPH3 EGR3 ANAPC16 SH3BGRL3 PAK1IP1 LIMCH1 MYO1D ATP5MC2 ANGEL2 TIMP1 PPIP5K2 PSMB5 ARL2 RAB3GAP1 TRNT1 VPS26B KCMF1 DNAJB4 PYCARD SETX ARIH2 ERP44 MGARP TXNRD1 MGP ZBTB43 SLC25A4 NFKBIZ SHTN1 USP48 GPNMB CLIP4 PRKAB2 HSP90B1 LGMN DDX17 KCTD10 RNF130 RPL5 UBL5 PRDX1 MAPKAPK2 LTBP4 CCDC12 CSRP1 SPTY2D1 CYTL1 RND3 DDX18 ISCU UFD1 FAU LIMS1 TRAM1 NPC2 NAALADL2 YBX1 BAZ2A MGST3 GBP1 LRP1 QTMAN FOXO1 SCUBE3 SEPTIN10 PTMS LNPEP COL8A2 ATP6V1C1 NCOA1 PGR GBP2 SMAD9 MTHFD1 FIGN ADH1C CAMTA1 CD46 DYNLL1 SRPRB TGFBI BPNT2 PTPRC POLE3 PAPSS2 HSP90AA1 AATF UROD LRRC17 TMEM147 KRCC1 ZNF277 RANBP1 PAFAH1B2 UGDH KRT18 HSPA9 XRCC1 OSBPL9 MMP2 KLF10 LGALS3 EPRS1 MYL12B ADGRL2 HLA-DQA1 TMED7 RNF126 C1orf52 CHCHD7 BEX5 ACTN1 AMIGO2 YPEL2 EMC3 MRPL21 ITGA5 ARFGAP3 HSBP1 CXCL8 NHSL2 LMBRD1 RTL8C MORC3 SRP9 UBN2 POP5 VCAM1 WSB1 THBS3 ERRFI1 THYN1 WWTR1 COX5A CLIP1 CAP2 YAF2 ZNF248 AHCYL1 CTSL PSMG4 ATP10A LSM14A ECRG4 HECA CRELD1 LTBP2 STAM2 ARHGDIB RHOBTB3 CXCL5 CCDC102B UBE3A RPL21 BTN2A1 TGFBR2 E2F4 ILF2 PBDC1 FNTA RABGAP1 LUZP1 UQCRFS1 CMC1 SERPINB9 MIMS2 WLS ANKRD10 ZFYVE16 NTRK3 LRPPRC FKBP14 HIPK3 PURB PARP14 AP2M1 WFS1 RBCK1 RANBP9 HSPA6 CC2D2A MAN2B2 INHBA ALDH9A1 THAP5 ELOC CEP57 POLR2L CDC42SE2 DDX24 SGK1 ALDH1A1 NPR3 TTC19 SVIL SYNM PCDH7 ZNF148 LMNA ARL4C AKR1A1 IFNGR1 IL1B PGRMC2 EMP1 OSTF1 ZBTB16 LAMP2 IL6 SMIM14 EIF3K NAMPT HNRNPDL EWSR1 CTNNAL1 HLA-DRB1 PRDX3 ZNF431 NDUFB10 RPL3 TTC3 PSMB6 PPT1 LDHA DHRS7B HNRNPA2B1 PLA2G2A KLF6 GNG11 IQSEC1 ITGA7 ATP6V1E1 CCL4L2 SFRP2 PFDN5 ALCAM SBNO1 SPECC1 COX8A POLI ECM2 RGS4 FSTL1 SP140L PLEKHB2 CCDC146 TRABD2A DAAM1 MIB1 ZC3H15 IMP4 SGCE ATG14 FCGBP LIPA FKBP1A VPS39 TAF7 LAP3 EPHB6 SF3B1 VPS4B ITGB1BP1 TPM3 YTHDC1 ATP2B1 FRY SLTM TRPM7 SGCD MYO6 FAT4 HBA1 EMB DAP3 ARL5A POLR2J JUN ALG13 RESF1 MTCH1 COL5A1 SEMA3C THBS1 EIF4A2 ACSL4 RASSF2 ZNF518A NBL1 STT3B FEZ2 THBS2 CCNI FBXO7 SYNGR2 RABEP1 IFT52 ZNF503 NME1 RPS17 SMC4 SAT1 ZNF706 IGFBP5 BUD23 NOPCHAP1 VIM RPL23A MRPL14 FBLN5 MLH3 MICAL2 MACF1 AP2A2 ASNSD1 RAN MEF2A DUSP6 ENG ZNF577 STAG2 SKA2 TMPO SFPQ RPP30 PIGT GPI IRAG1 PFN1 HLA-DRA ZBTB38 RNF180 COL6A3 TMED9 MAU2 ITGA8 CHD1 PAWR BOLA2B ARFRP1 PABPC4 PLEKHA5 CIRSR CAMLG RGS2 CCL18 MRPS34 COLEC11 DUSP23 PIK3R1 MSR1 RPRD2 ESYT2 PCNP TANK ZNF664 SDHD GPBP1L1 PSMC3 HBD EI24 ANGPTL4 TUG1 PLIN2 RPLP0 RPS2 TSTD1 EFEMP1 HLA-DQB1 IPO8 RILPL2 FAP DRAP1 QTRT2 S100A16 PCOLCE ABHD14A SRSF5 STARD13 POLR3H EPB41L2 EEF1AKMT1 GPR183 TCIRG1 CDV3 BTF3L4 RNF8 RNASE1 SYNCRIP PDE1A CCDC28A PRPF40A HMGN5 TAB2 CKS2 TMEM123 ORC3 MAFB SNRPF TMEM59 GNLY SERPINE2 EIF3F DDX10 ABL2 POP4 SRP72 SEC24D DDX6 LRRFIP2 PFN2 NRBP1 RAPGEF2 TCF7L2 SEPTIN7 AP1B1 CPPED1 SOD2 EFCAB14 TIMP2 DDX27 CRTAP SPHK1 FERMT2 CELF2 RNF6 FAM120A ZMAT3 DYNC2I1 FBLIM1 BOD1L1 CLIC1 BTG3 ARHGAP17 OSER1 LSM12 ATP5PF PER1 DPP8 NPIPB5 MRPL37 MDH2 NFIL3 MORF4L1 GOLGA8A TMEM165 TUBA1A HSPA1A SPARC PLEKHM1 RBM23 RPL41 OAF ANXA7 PLRG1 MYADM MRPL32 GLG1 MED22 MRFAP1 POSTN ITGA11 AQP1 COL14A1 LNP1 CAPNS1 AKR1C2 PWP1 IFIT3 ABI3BP TXNDC15 AK3 FNDC4 CCL3L3 LRBA GGTA1 SPRED1 KLF9 ACOT7 VSIG4 RETREG2 RNF146 SEC61B TPRKB CFH PRKRA EMILIN1 KCTD2 SF3B6 CHD2 PRUNE2 BTN3A2 HECW2 RGS1 PDIA3 RNF141 AKR1C1 RPL9 TMEM45A DYNC1LI1 UBE2L6 CLTB HPS1 ARL3 ATP1B3 MPC2 UBE2B ATP6V0B H2AZ1 STEAP4 PJA1 PSIP1 SORBS2 ATAD2 PLAU MFF RGS16 EGLN1 TSC22D3 CRK TRMT112 C1orf54 SLC48A1 USP7 STX7 TMEM14B IST1 H4C3 ATG7 RSBN1L SIPA1L1 TAPBP RPAIN FUS PSMD4 MYOZ2 VASP CEP350 ASB8 SFRP1 PNRC1 MTRFR CISD1 PEA15 ABCA8 LAMC1 ZC2HC1A TRA2B PTPRG SLC25A5 CCN1 MFAP5 PPIC CD163 ELP5 ARL4A GCC2 JUND TOP1 PLEK MBTPS1 FST CABIN1 INO80D CBX3 UFSP2 YWHAZ MRPL27 SDHB ESD ENO1 VPS29 RAB3GAP2 LST1 ENY2 CACYBP MTLN DYNLT1 NUBP2 LSM2 AMOTL1 CCL3 GNB1 HSDL2 NR1D2 HERC5 UNC50 PREPL CRYAB NUCKS1 NQO2 ZNF644 TTLL7 BLVRA PRPF6 SWI5 MSRB1 NFKB1 SEC22B MANBAL FCGR3A COL1A2 ANXA2 SOD1 NOL8 NDRG3 DBT RBMS3 FRS2 TAF12 SGCB USP15 SBDS SYT11 FBXO30 CMC2 CCDC167 S1PR3 BMPR2 PROS1 FUNDC2 ZNF528 IGFBP7 KIAA1755 MS4A6A MSL3 CD44 SMC3 PLSCR4 RASSF3 NDUFA1 NDUFB3 MAP2K3 TRNAU1AP HECTD2 DCUN1D5 WNK1 CCNC SIKE1 PAK1 AGO3 TFG UQCC2 RAD51C COXFA4L3 CYB5A IFT22 RALB PARD3 PBX1 DUSP1 AHSA1 FHL1 CDK5RAP2 HBA2 UACA TSPAN3 YY1 EREG GNL3 PSME2 CTHRC1 VCL GZMB RNF13 HLA-DRB5 FKBP5 MID1 TMEM50A CD302 XPNPEP3 DNAJA1 TXNDC12 AXL OTUD1 TIMM21 NIFK FZD1 USP9Y SCN5A LENG1 DCXR RPF1 SUGCT ABCA6 SYNE3 NARS1 TMED2 CPE SCNM1 FBXL5 HACD3 PNPLA8 PRMT2 MOCS2 APOL3 NPM1 MAGOH SETD2 SAMHD1 RPRD1A SYPL1 ADAM9 SLC41A1 CAMK2N1 TOPORS OLFML1 ZNF704 YWHAQ FAM91A1 LRRC32 AHNAK CAMK2D ARPC1B SCARF2 ZEB1 CCL20 ARHGAP18 TNFRSF12A LUM SNRPD3 RHOQ SUB1 CEP20 MRPS6 CLTC RBM26 C1orf122 CDC73 S100A6 KCNAB1 MYO9A LOX BABAM1 BCL2A1 STAT4 DMD SNRNP25 DIDO1 FER TNFRSF11B SEC13 PPP4R1 ZMYND11 PPP2R1A FAM162A ZFAND2A INTS10 MOK TMEM47 COL10A1 CIAO1 TM9SF2 CCL4 TMEM263 MDFIC ABLIM1 MLLT6 KLF4 SURF1 AKR1C3 SMN1 ANGPT1 ECHDC2 EOGT ATRX SIK1 FBN1 PTBP3 COMMD7 ALOX5AP PCBD1 ZNF655 NNMT LEPROT CHRDL1 CNOT4 TOM1 DHRS7 LDHB OXCT1 RGCC ZNF25 XPA ID1 EIF2B1 NBEAL1 ADIPOR2 PSAP AKAP12 ZC3H6 TYMP CCND2 PRDX4 CLEC2B OCIAD2 SLC9D1 AIF1 SUGT1 PLPP3 LTBP1 HEPH ATP2B4 STRN DTWD1 CDK2AP2 ARHGAP1 BRD8 ISG20 RHOC TLE2 UBE2Q2 MPRIP H1-2 ANGPTL1 CCL19 LGALS1 GAMT PTS PDE8B COPS9 EXOSC7 GOLGB1 ACSL3 RBM43 MYL2 ARFGAP1 RBMXL1 XRCC6 RCBTB2 LAPTM4B STRAP PCDH9 RB1CC1 UNC45A CTTN RNF216 ACTG1 BHLHE40 PCNA NCOA3 LBH GM2A WDR45B CALU DCN MINDY2 TMEM50B EIF4G3 GNG5 FGFR1OP2 TYW3 CASK EIF2S3 NEGR1 SCARA3 FAM20C SASH1 SNAP23 IL33 ACO1 SPOP UTP14C TIMP3 NPPA TTF1 C1QB SRGN MYH10 NES ENDOD1 SERINC3 CEP126 SPG21 ZNHIT1 OSBPL2 TMEM258 DENND5A DAZAP2 HELZ RAB7A C1R C1QA TXNDC9 CXCR4 IRF2 MAP2K1 CEP44 SPARCL1 GRB2 CRISPLD2 BHLHE41 DHX15 TYROBP DAB2 OAZ1 CARD16 TRAPPC2L CDO1 TMED10 PGGT1B GOLGA2 IFI16 BRK1 HNRNPH1 RPSA WDR31 ELF1 MGAT1 ARMCX3 TERF2 TNC STAT6 SUDS3 IFITM1 GPC3 GTF2H5 CXCL12 GMFB CDC42EP4 TMEM204 HCFC1R1 DUSP4 EID1 CD47 CCL2 RBM5 GLT8D1 TRMU GSTT2 EBAG9 NDUFS3 CTDSPL2 XIAP IMMP2L POLR2E PITHD1 ABRACL RO60 HIVEP2 FYB1 TOR1AIP2 QRICH1 PPP2CB SORT1 MSN CARD19 LAPTM4A MDH1 RPL13A MRPL13 HIF1A SHMT2 ATF2 CNKSR3 ZNF260 MYL12A NFKBIA CDH11 CHMP2B CFAP97 AP3S1 ATP5F1C BST2 NDUFB2 YBX3 COL5A2 ZNF83 EIF2AK1 TMSB4X

Column: thnov12p0910s11.xlsx-SMC2_var-Supplementary_Data_Table_10_Variable_genes_within_clusters
Caption: Supplementary table 10  Click here for additional data file
Genes (1654): PPP2R5C ARHGAP6 TOR1AIP1 VPS25 MATN2 WWTR1 PWP1 COPS8 EBNA1BP2 BTG2 AKR1C2 FBLN1 BRD4 RFK NPNT LDLR RPS17 CAP1 GUCY1B1 RBM43 CEP20 PRSS23 NDUFAF4 MTMR11 SESN3 YWHAH SELENBP1 ATP5F1C FAT3 ANKRD1 ALOX5AP PLAUR SMIM15 MED30 EIF3F NUDCD2 HPRT1 CCDC12 DPYSL3 ELN KIF3A NRP2 MRPL16 CALU TPI1 RHOJ SAP18 LTBP4 SCARF2 HADHA CKAP4 PDK4 RTF1 IL33 SASH1 CHMP3 ACLY FOXJ3 GTF3C6 TPM2 XPA KATNBL1 LYPLAL1 NDUFB2 BDP1 PHACTR2 HIGD1A NCKAP1 MTAP ELF2 MRPL42 TTLL7 SPTBN1 MOSPD1 NMT1 FAP SAMM50 FMO2 UNC45A OGA MYOCD COPA GORASP2 TTC14 EIF4EBP2 TP53BP1 YWHAE ORMDL3 GPBP1 RORA HNRNPF MYL12A KANK1 KPNA4 TNIP1 PARP14 EMP3 CCT6A GNL1 IMMT S100A16 C11orf96 SOCS4 ATF3 EVA1C TENT4B NSD2 CTNNBL1 OST4 FBXO21 DDX6 HLA-DPB1 SELENOF DMD TPD52L1 SPTLC2 CD69 RNF149 EZH1 COX5B LAMA2 SUGCT KAT6B ZEB2 PTP4A1 NBL1 PTTG1IP IFIT1 LAMTOR1 VPS29 CBX6 LAYN ARLN RAB18 ATP5PD BCL2A1 NDUFA1 TAF11 FBLN2 TCEAL2 IFNAR1 MRPL22 PAPSS2 FHL1 ZNF24 SCYL2 SESTD1 GLRX THG1L FIS1 SREK1 TPGS2 MED7 ZFR RSF1 SECISBP2L UBE2E1 PDLIM2 UBA2 VPS28 CD83 RABGAP1 SPCS3 SORBS1 CISD1 CSNK2B ELK3 TRA2B STAG2 DPM2 SUN1 SLIT2 CNPPD1 FAM50A ETS1 MAD2L2 ETFDH TARDBP UTP23 SMAP1 TOMM7 SMARCC2 TAOK1 AHNAK GTF2H5 SNAPIN CCSER2 EHBP1 LTAP1 NACC2 IFI16 PHLDA2 DYNC1LI2 DKK3 TTC17 OTUB1 TMEM165 MYLK JCAD PPP6C POP4 LTBR UFSP2 INAFM1 SEC23A HLA-DMA SH3BGRL3 NEGR1 RPS7 RPL35 SLC16A1 CCL2 SCARA3 C12orf75 PICALM CD52 SGK1 TASOR MICOS10 PTGFRN ECM1 RABL3 ATP6V0E1 GLIS2 UTP14C H4C3 TCEAL4 ANXA1 MAP1B CRISPLD2 TWSG1 OGN CHMP4B SCAF11 HLA-DRA UHMK1 STAT6 EIF3A MFAP2 AASDH GUK1 BUD23 TMX3 USP15 NGDN RAB8B RBBP4 ZC3H14 CYP2U1 LST1 DPY30 NPLOC4 RBMS3 MPRIP ZZZ3 IGFBP5 MFAP4 CLMP MRPL40 PGAM1 MYL12B RASSF4 DPM1 HBA1 RCBTB2 UBXN1 PPP5C PRELID3B GCN1 GPR183 ARID1B C19orf53 SH3BGRL THBD SYT11 ITGA1 COL4A2 PDK3 UHRF2 RPF2 ACTR3 CCDC80 PDHB SRPRA USO1 SPRYD7 CTSD ACAP2 HSPA1A TMA16 RANBP3L ELOVL5 HMGB2 MORF4L1 MBP NUDT4 KTN1 SMAD9 SFT2D1 KCNE4 TULP4 APC PPTC7 ACTR2 UBE2R2 TUBG1 ESYT2 ATP5F1E TRIM47 EEF1E1 SSU72 RIGI ZDHHC6 LTBP1 HSBP1 SF3B2 SNRPF AKR1C1 TFDP2 MESD RBM8A KIF5B UBR5 MED28 SNCG MSR1 TXNDC17 WIPF2 NAALADL2 ZCCHC9 NAPEPLD NDUFB1 PPP1R14A RSRP1 COX6A1 ARIH1 PPP1R12B UQCRC1 RPL27 RELA TUBGCP2 DDX46 SLC14A1 CYP20A1 HNMT CEP162 RSRC1 SLC2A1 H3-3B CFAP36 PITPNA CXCL2 PRELP FAM217B PSMG2 TUBB2A BTG3 DNAJB4 TSC22D1 DCN MTUS1 SPTSSA HIF1A HBA2 ATP6AP2 ARL8B COL6A3 THBS2 NDRG3 BHLHE40 MRPL3 TOR1AIP2 MED4 PTGS2 ATP13A3 CAVIN3 PTMS BUD31 FGFR1 RPRD2 DDR2 ZFP36L1 SPP1 SNX13 DUSP7 EIF4B NFIB EML4 SMIM19 CUTA PPP1CB OPTN TNRC6C CD96 EPS8 PIK3C2A CABIN1 HSPA8 TRIOBP LRCH3 RIF1 NDUFB3 CYP4X1 LUM TMF1 ARHGEF12 EIF1 BCAR1 PCNP LNP1 PIGT MRPL19 MICALL1 DOCK6 CIRBP FNDC3B ANKRD36 CAPRIN1 SOBP ISLR PNPLA8 TAF1D FCGRT CBR4 AKR1A1 GPX3 RGS16 TRIM37 U2SURP BCLAF3 GPI GTF2A2 COL5A2 EML1 ZHX1 FHL2 SLC25A1 PALLD DIO2 TNFRSF1A RBFOX2 IPO8 PCDH7 MYLIP GADD45B FADS1 TUBB2B SMAD4 PDLIM4 CAPZA1 C9orf78 PFDN2 SMARCA2 BASP1 IWS1 KLHL36 PDE5A SCD GTPBP8 ENG ACTA2 FN1 PCMTD1 NDUFS1 C1QB LAMA4 SEC62 H3-5 SSB PGM5 FBN1 GGTA1 NDUFA8 MYH11 TMEM11 CNOT4 PBX1 AEBP1 IFI6 CDV3 RNF213 RPL15 BTN2A1 RPLP0 RGN BLTP2 DDX21 PSMA5 TCERG1 PTPRS RPL39L SPOP BMP4 SF3B1 TCF25 CIAO2A RPS28 POP7 BNIP3 SNRPG IER3IP1 PIGP HDGFL3 CEBPD ID3 TGM2 PER3 BLTP1 FNBP1 DHCR24 ATP6V1B2 MARCHF7 FLNA ID1 SMARCA5 PRDM6 SRP9 LARP7 POLR2K ADH1B HLA-C MOB1A RASL12 GLRX2 SLTM CIMAP1B RNF180 IRS2 SEPTIN8 TOP2B CRIP2 RPA3 EXT1 YTHDF2 LUC7L3 GSN NOTCH3 SERPINF1 COBLL1 CDS2 ALCAM VMP1 TEX10 TSSC4 RSL1D1 NACA2 ANKRD35 PDCD6 CLPP HUWE1 LGALS3 RAN CDK5RAP2 TPD52L2 MFGE8 GMPPA PPP3CB CCL4L2 IFT74 LRRCC1 CUL2 ANXA2 DBNL GNB2 HBB ARHGEF7 GPNMB SEC61G CCN5 MVD CP ERRFI1 PROS1 COX14 PDIA4 HNRNPA3 PARVA RNF5 PARN PSMB6 VCAM1 WDR11 SRP19 GALNT7 CDC123 SETD7 ACTG2 SERBP1 MAOB DDX42 CCL3L3 HEG1 UNC50 UBL5 CD47 PXDC1 CLEC2D PTEN RERE XBP1 PFDN4 SNRNP25 ANKRD17 FBXO3 CCND1 EIF3K HEBP2 CCL8 TXNL4A SMARCA4 SAV1 NBR1 ADIPOR1 LAMTOR5 MINDY2 COX7A1 DDX1 GOLPH3 AQP1 CNN3 PTPRC SERPINH1 LDHA CCDC146 RPS27 SURF6 GLO1 STK3 CAMTA1 SULF1 CCL20 SYNM RNF168 MPV17 KLF9 IRAG1 EXOC3 MRPL2 TRAF5 COL3A1 USP47 C1QA APRT TASOR2 UGDH C1orf122 PIBF1 HMGN3 GBE1 PAPOLA ARL4C LOXL1 CD14 ARGLU1 NNMT CREM ZMYND11 TMEM50B BOLA3 AP2M1 UFM1 GSPT1 CXCL3 SCNM1 SPINT2 NMI EIF4A2 CACYBP TGFBR1 IFT54 GPATCH4 DRG1 COX7A2 TRAPPC12 ARF4 IFIT2 MYL7 VCP GLUL UXT EIF4G1 RPL41 TRIM22 CZIB CAV2 CFD IFI27 PPP4R1 PLOD2 GOLGA7 SUMO1 PARM1 MNAT1 UBE2D2 GNAQ SNX3 NUAK1 TCEA2 KLF10 EXOC5 ADAM33 ISCU MYOZ2 SIGIRR PCF11 ARHGEF2 SMIM14 SDHD MTMR9 LPP TCEAL9 SUCO SFRP1 TMEM144 VAMP2 PITPNB DYNLT1 ILF3 WIPF1 UBE2V2 RPL23 ZNF664 PHGDH EIF2B3 PHPT1 RSL24D1 PDZRN3 WBP1L MAP2 CSRP1 RABL6 TMEM50A LSM12 HSPB7 POGZ ISG15 ADD3 SLK CRYAB TSC22D3 C11orf58 XPO1 NTN4 CCDC51 YWHAG NUDT5 KRR1 SLC25A11 CMSS1 AKT3 NREP GBA1 GNB4 ARFGEF2 CXCR4 MARCKS EIF4A3 EFCAB14 FOXC1 SFPQ S1PR3 USP14 NUBP2 YPEL2 NICOL1 PTK2 IARS1 BORCS7 CD44 EEA1 C9orf85 ACTN1 RARS2 IGFBP2 TNIP2 SET LSM3 CKS2 SMCHD1 GLUD1 MSRB3 SLC25A37 GLS AGL SLC6A8 SPRY1 DNAJC10 CTNNAL1 USP3 TULP3 RPN2 PFDN5 MRPS18C SIVA1 PLEKHO1 GRN SFR1 KDM5B COL5A1 RMDN1 SRI RESF1 MYL2 AMD1 CC2D2A NPPA CMKLR1 BIRC6 LY96 DERL2 PLA2G12A ISCA2 RETREG2 C1R PA2G4 TEX2 PCSK7 MLLT11 SEC24B CD81 BAG3 USP25 RAB7A ARPP21 HMGN5 PFN1 TVP23C S100A11 ITGB5 FILIP1L PRKRIP1 VCAN KIF1C EIF3E PMPCB EPN2 ADH1A C2orf76 PTGES2 RPL7 DNM1L IL13RA1 RNF216 TIMP3 ZMAT2 ATP6AP1 DUSP1 KDM5A ATP5PF NOP10 CIAO2B ABI2 ACAN TMSB10 ARL2 TNFRSF11B ARRDC3 PANK3 EMC3 SERF2 SPEG NDUFAF3 PRR16 BICC1 ATL3 MMADHC PDP1 STK38L NOC3L SRP54 DDX5 TGFB1I1 FGF1 SERPINE1 TIFA PLN FBLN5 CDC42BPA FBXW4 CARMIL1 EIF5A PRDM16 SYNPO2 RRAGA ZYG11B SORBS2 TSLIG1 XRN2 F2R LTBP2 MSH3 TOMM20 COL4A1 ORMDL1 HLA-B GTF3C3 MN1 RBSN OCIAD2 CISD3 PLPBP DBI RNF7 TXN PGK1 NDUFA5 KIDINS220 SCP2 CLK3 KRT8 LRRC32 EIF2S2 ATXN1L HIRIP3 SLC38A1 RAB31 MFSD1 INIP PGGT1B RAB11FIP3 TPM3 CD109 CLDND1 CCDC186 GNG5 CELF2 CCL5 PSMB4 DCTN5 ENAH RAPGEF5 ECM2 TMED2 IL1B COMP PARP8 NCALD ARHGAP23 COL1A2 APIP MICAL2 IDH1 TPM4 S100A10 DCTD TOR1A ZNF362 GTF3A ATP8B2 CCNI CXCL14 PKM PTS FAM177A1 SDHC YBX3 CDC5L LMAN2 GLG1 EMC2 PRDX5 RPL22 DCTPP1 DNAJB11 TAPBP LYRM2 KMT2A ARPC3 MAPK1 MAP3K7CL GLT8D2 BGN AP2S1 USP9Y GLRX3 RPS29 TM2D2 RPL38 ERLIN1 TIAL1 BAG4 DNAJC7 SNRPA1 TOMM70 APOE BAG2 NCOR1 SPARCL1 EMP1 DLD LAMP2 USP53 GAS6 RCAN1 AHNAK2 CYTL1 WDR26 ALG8 ING2 TYROBP AIF1 ACYP2 B2M NES CAMSAP2 TIMM17A PLEKHA1 METAP1 SOD2 RNF41 VASN PLIN2 FNDC3A KHDRBS1 TAF15 TMED3 PDHA1 SRGN ITM2A PSMB2 HBD IGFBP3 SHPRH CTSL RPS4X CLNS1A BMS1 IGF2R CCAR1 RAB23 KANK2 STRN PBDC1 SPARC PRR13 CCT2 CAPN1 ATRAID CCDC34 CFAP20 NFIA RNASE1 FAM204A PGRMC1 IFT81 ANXA5 UBE2Q2 TES MLF2 TUG1 SLC38A2 SLC25A4 ZBTB38 EVI5 SMC1A ZMPSTE24 TOPORS CASC3 VPS45 RPS23 RALA MPZL1 DCUN1D4 COL1A1 EEF1B2 NSMCE1 PSMB5 CCDC167 GGPS1 PDCL3 CSKMT ARL14EP HLA-DRB1 NOL7 BNIP2 PRRT1 PSME2 IRF2 ALDH1A1 PIGK SF3B6 PEPD HINT2 FAM32A STX4 TIMP1 FBLIM1 TOP1 NAP1L1 CMTM6 TRMT112 WBP11 CX3CL1 SCAMP1 TSPO NVL SEPTIN10 WDR19 MYADM B4GALT5 EFHD1 EID1 TFRC PTCD3 MAPK10 HSD17B11 VAPA FMOD CSTF2T CCDC14 UQCC2 THUMPD2 PJA2 SLC35E1 WDFY1 HDAC8 STMN1 QKI MBD1 CYB5D2 SKIC3 H2AZ1 TMEM219 ASH1L TUT4 THYN1 SEC61B EMP2 HSP90B1 USP10 SNRNP40 NFKBIA CTTN ASAH1 CDC42EP3 WDR18 EIF2S3 PLEC JAG1 FUNDC2 PABPC4 SUMO3 CA12 CFL1 RBX1 TENT5A DIPK1A CEP15 TXNIP TRAPPC6A MRPL18 H1-2 PPIE KMT2C SYNE1 MTLN EPAS1 MACF1 PPCS AKAP13 ILF2 RAB13 TJP1 HPS5 DUSP3 FOS CPNE3 UQCRC2 ARHGAP18 PNISR AEBP2 PCNX4 MX2 VEGFA ACTB CTNNB1 USP12 SSPN AHCYL1 RHOA LYST VPS36 ID4 RPL9 H1-10 ECRG4 RRP15 HIVEP2 MAP3K2 JAK2 NIPBL MYO1D ATOSA NET1 HERC4 FHL5 WDR31 SCAPER PPP1R14B CCN2 ZNF503 MRPS12 TMEM120A RNF6 LGI4 MEF2C RNF145 LSM6 SELENOK CRLF1 BRD3 GALNT11 KIF13A GRPEL1 CEBPB REL SRRM1 CRIPT PNO1 NPIPB5 PDGFD TMEM14C RPS27A INSIG1 UBA3 PPT1 PNN ROCK2 KDELR3 CLU KLHL23 KCTD10 HERC6 NSA2 GPX4 KRT17 IAH1 KRAS FBXL5 TMED7 DUSP22 BRMS1 RGS5 NKAPD1 RPA1 NSD1 PRDX3 ARL1 PDHX PSMA4 MECOM URI1 ASAP1 SRFBP1 PUF60 RANBP1 CAPN2 ATP5F1B RER1 PRKAR2A EIF5A2 MRPL32 ZBTB20 RYBP SYTL2 GTPBP4 REXO2 CEP63 DTNBP1 SETD3 TIMM44 MZT1 GAMT CUL1 ITPR1 ZCRB1 H2AZ2 NBAS MRPS10 LAPTM5 CD82 FGL2 MEA1 WBP4 IFT43 PCNA GABPB2 DST DEGS1 ECH1 HYCC1 ARL6IP1 SHMT2 HSPA5 ASCC3 ITGB1BP1 ANGPT2 CYB5A TUT7 WLS PRRC1 DCTN4 PPFIBP1 SLC40A1 CCL4 DAAM1 MRPL50 ARPC1B DDIT3 TMEM126A FAXDC2 DAB2 HSPA9 ZMYM5 FTL PTN CSRP2 RPL23A MDH1 C1S SEC24D DEPP1 ETNK1 TNFAIP1 COMMD5 TMEM126B HERPUD1 ABCF1 UBE2N CD74 RPS18 NDRG2 USP9X ALDOA ASPN VPS37A KLF6 INO80 HNRNPC KCTD20 SAR1B CD58 KPNA2 JUND IFI44 RABGGTB KIAA1671 PUM3 BZW1 TMEM47 MAST4 TBX2 SVIL GUCY1A1 HIP1 CTSB DDX17 PEX19 PRKG1 ACAT1 POLR3K SPPL2A FOXN3 MBNL1 CS RNMT HDAC11 ELOC TIMM13 NPR3 EEF1AKMT1 FAM13B MECP2 FBXL12 SLC44A2 CTSS HNRNPA2B1 TPH1 ACOT13 NDUFA10 SLIT3 HNRNPK RPL5 JPT1 SRSF4 NUFIP2 ZHX3 CNTN4 RPS3A ARHGEF17 RBMS1 NUDT21 CXCL8 THBS1 ARPC2 HES1 BCCIP NFIC IFI27L2 COL12A1 JUNB SELENOS MTR UTRN PLEK DNAJB1 CUL4B RAB11FIP5 CTHRC1 PLP2 SLC25A5 MAP3K7 ARPC5 ZC3H13 NAA10 ABRACL MBD4 RPS2 RGS2 NIBAN1 UQCR10 ADSS2 COX17 ATP5MF IGFBP6 GNS SLC25A6 TMEM70 MAP4K4 CNIH4 NFIL3 DAXX SNF8 MGP CLTC AHCTF1 ARL5A OAS1 AFF1 MRPL55 PPP1CC NUCB2 G0S2 HSPA4 NPC2 FKBP1A AKAP12 CCL26 ANXA7 DNPH1 LMNA FER HIBCH DYNLRB1 KDELR2 SMN2 APEH CD99 PLEKHA5 OLFML1 RND3 TAGLN UBB BPNT2 ENY2 MCAM SLC39A4 NR4A2 RPS26 COPS2 CD55 ERC1 PBRM1 TPRKB TSLIG3B CTBP2 SKP1 C1QTNF7 GLIPR1 HRC LIMCH1 THRB TAF1 MGMT RPL22L1 LSM2 DNAJC21 ANKRD13C ATP2B1 NDUFA2 SLC9D1 LMOD1 RAI14 WFS1 RPS6 FCER1G RRAGB EZR NEDD9 TMEM123 RAB28 MYH10 ZNF493 ATP6V0B TMEM242 ARMC1 RB1CC1 SLC30A9 NAA20 UTP3 LMCD1 SLC3A2 PCM1 AK3 TMED9 DAB2IP RBPJ IDI1 EDIL3 SNX7 RPL14 ANGPT1 CXCL1 CLIC1 DNAJB14 RPSA PFDN1 CNOT8 RASSF2 PRUNE2 LASP1NB RPS6KA2 DHX40 MYO1C COXFA4 CD2 HSP90AA1 SNTB2 CALM2 C5orf46 MRPS33 ATP5ME CCL3 RGS1 TCF4 PABPC1 HSPB1 SSBP2 AP3S1 ITGA3 MXRA7 SDC4 KGD4 PDE3A FOSB SMARCC1 SAT1 FYTTD1 GASK1B SCUBE3 ACBD6 EFR3A TMA7 ARFRP1 VDAC2 CMYA5 SOX4 OSBPL9 OSMR GNA12 EI24 JADE1 PDGFA YIPF6 TMEM218 GPATCH8 MCTS1 PDCD5 RHBDF1 FABP4 TNFRSF12A ANKIB1 LRRFIP1 TUBB6 MRPS18B SLC25A12 CALCOCO2 TP53BP2 CXCL12 MPHOSPH8 PIP4P2 FNBP4 ABL2 RPSA2 ENO1 COL14A1 MXRA8 DUSP23 SRPK2 RDX AMIGO2 LEPROT GON4L CUL5 PSEN1 PHLDB2 CIAO1 ZNF92 AKR1C3 DENND4A UBQLN1 CNN1 MINDY1 MAGOH OSTC TM4SF1 DPYSL2 UAP1 CSTB POMP CFLAR AAMDC HSPE1 BRD10 CSNK2A2 HIF1AN RPL21 ZMYM4 SPART CNST HABP4 RTN4 PPA1 KRT18 PNKD SAR1A KCNMA1 UBR3 SMARCD3 PDCD6IP PLA2G5 MFAP1 ITGBL1 PUM1 PPIG CCN1 RRAS PPP1R21 NRBF2 GPANK1 FILIP1 ERG28 SEC13 NDUFB10
